Gene lists read by software from the paper's tables and supplementary files (Rummagene). Names were converted to human gene symbols, whatever the organism studied; row order is not kept.

Genes (361): A2M, AAK1, ABHD17A, ABHD5, ABI3, ACTA2, ACTN1, ADGRG1, AEBP1, AHR, AKNA, AMY2A, ANXA5, APLP2, APMAP, APOBEC3G, APOE, APP, ARF4, ARHGAP30, ARID5B, ARL4C, ARL6IP5, ARPC5L, ASCL2, ATF3, B2M, B3GAT1, BASP1, BGN, BIN2, BIRC3, BRI3, BTN3A2, C12orf75, C1R, C1S, C3, CALD1, CAPG, CASP8, CAVIN1, CCDC80, CCL3, CCL3L1, CCL4, CCL5, CCN1, CCN2, CCND3, CD247, CD3D, CD44, CD47, CD48, CD52, CD53, CD55, CD59, CD9, CD99, CDKN1A, CEBPB, CELA3A, CELA3B, CEP78, CFH, CHST12, CLIC3, CLPS, CMC1, CNN3, COL1A1, COL1A2, COL3A1, COL6A1, COL6A2, COL6A3, CORO1A, COTL1, CPA1, CPB1, CREM, CSK, CST3, CST7, CSTB, CTRB1, CTRC, CTSB, CTSL, CTSW, CTSZ, CX3CR1, CXCL8, CYBA, CYSTM1, DCN, DENND2D, DGKZ, DNAJA1, DNAJB1, DOK2, DST, DTHD1, DUSP1, DYNLL1, EFHD2, EGR1, ELL2, EMP1, ETS1, ETS2, EVL, EZR, FABP5, FAM177A1, FBLN1, FCGR3A, FCGRT, FCRL6, FGFBP2, FN1, FOS, FOSB, FSTL1, FTH1, FTL, GADD45B, GIMAP4, GIMAP7, GK5, GLUL, GNLY, GNPTAB, GPATCH8, GPNMB, GPR183, GPR65, GRN, GSN, GZMA, GZMB, GZMH, GZMM, HBA2, HCST, HDDC2, HES1, HIF1A, HIPK2, HLA-A, HLA-C, HLA-E, HLA-F, HOPX, HSH2D, HSP90AA1, HSP90AB1, HSPA1A, HSPA1B, HSPB1, HSPD1, HSPE1, HSPG2, HSPH1, HTRA1, ID2, ID3, IER3, IFI27, IFITM3, IGFBP4, IGFBP7, IKZF1, IL2RG, IL32, IL6ST, IL7R, IRS2, ITGAL, ITGB2, JUN, JUNB, JUND, KDM6B, KLF13, KLF2, KLF4, KLRB1, KLRC1, KLRC3, KLRD1, KLRF1, KLRK1, LAIR2, LCK, LDHA, LGALS3, LGALS3BP, LIMD2, LIME1, LMNA, LRP1, LSP1, LUM, LYAR, LYZ, MAF, MARCKS, MATK, MBP, MCL1, MDK, MGP, MMP2, MT1E, MT1X, MT2A, MXD1, MYADM, MYBL1, MYL12A, MYL9, MYO1F, MYO1G, MYOM2, NAMPT, NBL1, NCR3, NFKBIA, NFKBIZ, NHERF1, NINL, NKG7, NNMT, NR4A1, NUPR1, PALLD, PAXX, PDE4B, PFN1, PHLDA1, PIP4K2A, PLAAT4, PLAC8, PLAUR, PLEC, PLEK, PLEKHF1, PLIN2, PLXDC2, PMEPA1, PMP22, PNLIP, PPIC, PPP1CB, PPP1R15A, PPP2R5C, PRDM1, PRDX1, PRF1, PRMT2, PRSS1, PRSS2, PSAP, PSMB10, PSME1, PTGDR, PTGDS, PTGER2, PTMS, PTPN4, PYHIN1, RAB29, RAB31, RAC2, RAP1B, RARRES2, RASSF1, RGCC, RGS1, RGS2, RGS9, RNF213, RUNX3, S100A10, S100A11, S100A13, S100A16, S100A4, S1PR5, SAMD3, SAMSN1, SAT1, SDCBP, SELENOM, SELENOP, SELPLG, SERPINA1, SERPINF1, SERPING1, SERPINH1, SFRP2, SGK1, SH2D1B, SH3BGRL3, SKAP1, SKIL, SLC25A37, SLFN5, SOCS3, SOD2, SOX4, SPARC, SPARCL1, SPATS2L, SPN, SPON2, SPTBN1, SRGN, SYCN, SYNE1, SYTL1, TAGLN, TAGLN2, TBC1D10C, TBX21, TCEAL9, TCF4, THBS1, TIMP1, TIMP2, TIMP3, TLE5, TM4SF1, TNFAIP3, TNFRSF12A, TPM1, TPM2, TPM4, TRAF3IP3, TSC22D1, TTC38, TXK, TXN, TXNIP, TYROBP, UCP2, VAMP8, VCAN, VEGFA, VIM, VMP1, YBX3, YPEL1, YPEL5, ZAP70, ZEB2, ZFAND5, ZNF331
Column: 41598_2024_65917_MOESM1_ESM.docx-0-Genes

Paper: PMC11217423
